Source: Rummagene, which extracts columns of genes from supplementary tables. Genes are given as human symbols even where the study used another organism, and not in the table's order.

Genes (6): CD19, CD22, CD33, ERBB2, TNFRSF17, TNFRSF8
Column: pharmrev.121.000499.pdf-1-Target

Paper: PMC9553120
